Paper: PMC9064660
Gene lists read by software from the paper's tables and supplementary files (Rummagene). Names were converted to human gene symbols, whatever the organism studied; row order is not kept.

Column: RA-009-C9RA03225H.nxml--Target_gene
Caption: sequences used for cDNA synthesis were selected from the literature and are listed in **Table 1**  Primer sequences used in RT-qPCR: albumin (ALB), α-fetoprotein (AFP), hepatocyte nuclear factor 1-alpha (HNF1α), hepatocyte nuclear factor 4-alpha (HNF4A), cytochrome P450 2C34 (CYP2C34), cytochrome P450 3A29 (CYP3A29), cytochrome P450 1A1 (CYP1A1), glutathione S-transferase α1 (GSTA1), glutathione S-transferase α2 (GSTA2), glutathione S-transferase α4 (GSTA4), glyceraldehyde-3-phosphate dehydrogenase (GAPDH)ALBAFPHNF1αHNF4αCYP2C34CYP3A29CYP1A1GSTA1GSTA2GSTA4GAPDH
Genes (7): AFP, ALB, CYP1A1, GAPDH, GSTA1, GSTA2, GSTA4
